Paper: PMC9873792
Source: Rummagene, which extracts columns of genes from supplementary tables. Genes are given as human symbols even where the study used another organism, and not in the table's order.

Column: 41419_2023_5579_MOESM7_ESM.docx-0-Gene
Caption: Supplementary Table 2
Genes (149): HLA-B, PPARA, ZNF253, MAPK8, SOD2, HRH1, PDE5A, ICAM1, STAT1, MAP3K7, AKT1, HOXA5, CCND2, TIMP2, ABCA1, CYP11A1, GJA1, GGT1, ITGA6, APEX1, NTRK1, NPPA, PPP4C, ACSL3, TNFRSF10A, NFATC3, MAP4K1, DDIT3, NTRK2, MAP2K7, CD44, RB1, MAP3K11, CSTB, MAP3K1, FN1, CD80, MT2A, DUSP10, MGAT5B, KCNN3, PLA2G4A, ALDOA, FASN, ATP2A2, HMBS, SERPINE1, TOM1, APOE, CYP27B1, SMAD7, JAK3, GNRHR, NTRK3, MAP3K5, RELB, FGL2, CA2, TP53, CDK5, MAP3K13, GAB1, SLC3A2, AMD1, MAP3K3, ETS1, UBTF, TAB2, TCIRG1, ATF2, NRAS, NAT1, GFAP, MDM2, CYP1A2, CSF2, TNFRSF8, MYEF2, CD79A, MAP3K12, TFRC, NHLH2, HEXB, CDC42, PKD1, DLD, NIN, MAPK3, NXN, ME2, HMGA1, CHRM3, RUNX2, MTHFR, MAT2A, CHRM4, AFDN, ZNF480, ACE, JUN, LCP1, LENEP, PAPPA, TAB1, ATF3, MAP2K5, GADD45A, MAP3K9, NUCLEOLIN, NR2C2, LOX, MMP1, SPI1, MAP3K4, IL1R1, OAS2, MAPK1, MAPK11, HMOX1, MMP3, EMILIN1, ITGAX, SLC6A6, ITGA5, MAPK7, POLD2, MAP3K10, GNRH1, PRNP, GM2A, COL1A1, MAPK9, OXTR, MAP3K2, IL7R, PLAUR, MEP1B, MAP2K4, HBA1, HSPA1A, FAS, ETS2, MYC, GBA1, TNC, DUSP8, MMP19, HLA-DPB1, DNAJA3
